Paper: PMC10318333
Gene lists read by software from the paper's tables and supplementary files (Rummagene). Names were converted to human gene symbols, whatever the organism studied; row order is not kept.

Column: mmc3.xlsx-Table_S4-Unnamed_6
Caption: Multimedia component 3
Genes (659): PFKP, TNIK, IL15, CDC37L1, SPRED3, SEPTIN9, SLC49A3, ZGPAT, FOXP1, SMIM30, AFMID, FOXK1, ADGRG1, SHISA8, SKIDA1, PRSS50, ID3, DHRS4, PPFIBP1, TRPM4, SMAD7, RGS3, LRRC10B, HEXD, GALNT17, PLEKHA7, KLF16, CTBP1, TNRC18, ST8SIA1, GAD1, NRN1, NODAL, OPLAH, TENM3, CCDC3, CFAP90, SLC19A1, GNG7, COL26A1, NECTIN2, SMIM10, TNFSF13B, EVX1, NFATC3, PLPP1, FLNB, NOXO1, ENPP3, ELF4, PDE4D, CYP26A1, SALL2, UBA7, GDF6, UNKL, ABCC8, DAB2IP, NFATC1, PPP2R2A, SPPL2B, EPS8L1, GJB6, ARRB1, SATB2, SHMT2, SND1, GDF7, EPHX3, CMTM8, UQCC4, ESRRG, FSCN1, NHS, TBX2, B4GALNT3, ODAD3, MUC4, PODN, TRAP1, USP43, THEM6, GARNL3, ANKRD11, SDK2, NET1, ADAMTS16, LHX2, ITGA9, ELK3, EXT1, SCGB3A1, GOLM1, SKAP2, CCDC12, RNF10, NSMCE2, MAFB, MT1A, MN1, BAIAP2L1, SLC8A3, CLMB, PI4KA, SLC2A12, RGMA, TBC1D2B, CD151, OSR2, KNDC1, ADGRB1, AHRR, RAP1GAP2, LRRC45, GET4, LTC4S, SYNJ2, PCSK1N, AOX1, PLEKHA6, RGL3, TSHZ3, RAB11FIP1, LRIG3, LRRC8B, PLEKHA2, TOR4A, MAP2K5, KIRREL3, GALNT6, FGF13, BARX2, CPA6, HEG1, BNC1, PEAK3, CCSER1, PPM1H, ABCC3, HFE, VWCE, MTAP, SULF2, GATA4, SLC35D4, DIP2C, NEU1, L3MBTL4, TBC1D8, SEZ6L, NFE2, HOXC5, SRGN, SGMS1, TRAPPC9, IL17RE, PREX1, HOXC8, PXDC1, TBX1, VOPP1, RGS9BP, BICDL2, DUSP2, SPARC, FMN1, SLC25A16, LRCH3, CLK4, CLDN10, MAP2, HLA-G, HDAC4, AEN, STK4, UCP1, PROB1, SLC25A37, STAP2, LAPTM4B, ELL, RASSF1, NTN1, INKA1, HS3ST1, TMEM204, FLNC, ZFTA, TESC, ANKRD33B, SYNE1, HIF1A, KCTD1, GATA5, CAV1, CCND1, TG, NR5A2, PRR15, CYGB, KDR, HOXC4, EFNB1, ISG20, TJP2, TMEM51, TFF3, IRS2, ANKRD27, PLCD1, RASSF10, AKT1, LAMP5, SBNO2, PNPLA2, WNT6, ATOH8, ACOT7, HDAC7, MAD1L1, SLC17A9, STX18, ADCY7, SLC4A8, ACHE, SLC18A2, BARX1, OAF, MVB12B, NLRP1, SERGEF, UBXN10, AKAP7, ABHD2, FGF12, GATA2, KDELR2, ATP8A2, GPR37, PRKCH, CLMN, TRMT44, CDH3, TOX2, IQCH, LCLAT1, TASOR2, NTNG2, SLCO4A1, TNS3, CIDEC, COQ7, PALM2AKAP2, ANKRD13B, LIME1, TMEM269, MCM2, KAZN, CBX4, ZFYVE21, KRT18, MYO10, ZNF775, NPAS3, COX10, WNT5A, DSP, ETS2, SLFN5, MECOM, NRXN2, PRCD, CRYAB, ZFPM1, IL17RC, ACKR3, MZB1, KCNK4, LRRC14B, UQCC5, SOX9, CCN1, FAXDC2, GRK5, PRKCZ, PCSK6, TACC2, NOS3, CYP11A1, SRCIN1, PIK3AP1, IFT140, SLC15A1, MSLN, GSX2, PTPRG, SHF, ACOXL, FFAR3, PARP12, PHOX2A, UFSP1, ASAP2, ALPK3, QSER1, KIT, SCFD2, C1S, PALD1, CORO1B, CTBP2, DLX5, DHRS4L2, SDCCAG8, CDHR4, GSC, IRX3, CDH23, SAMD11, SP5, ZBTB34, NXPH4, SNN, BCOR, FST, MTUS1, ADSS1, MTHFSD, RPS15, RPS10-NUDT3, CLEC11A, SLC10A4, NBEAL2, F2RL3, PTPRS, PRTFDC1, CLDN14, TUBB2B, HOXD13, CDH22, TCF7L2, ZNF503, MINDY4, STK24, BEND6, TRIM54, FASN, ST3GAL5, ST6GALNAC6, GIT1, CPVL, NCKAP5, CTIF, RGL1, MAP7, KDM2B, HLF, PLP2, MDFI, NKX3-2, AHNAK, TCF4, SCG5, SLA, TCAF1, OTX1, KIFC3, KLF10, MAN1C1, CYTH2, PRDM14, PNKP, EEF2, LYN, ARMC2, VSIG10L, TFAP2C, AQP10, DDAH1, NCOR2, PDZD2, PDGFRA, ARHGEF10, CAMSAP1, TPRN, C1orf116, HOXD4, FOXP4, PLXNB2, CPLX1, KIZ, ENG, ATP8B2, KCNJ12, ZCCHC24, RUVBL1, BAIAP2, RXRA, SLC44A4, PAX9, SRM, BCL6, KLK4, IFFO2, HOXB3, CREB5, MAML1, GALE, PARVB, DNAI2, SLC2A4RG, POLR3A, JDP2, AQP5, NRG2, CITED4, FUOM, BCL2L11, RBM18, PACSIN3, JAK3, SLC4A11, DPF1, CUX2, MDH2, STK3, USP7, MAP1A, POU3F1, BMP8A, PIGL, EMID1, CAMK1D, SGK1, TSPEAR, RAD54L2, FLOT1, FAM124B, FOXK2, CHRM1, SALL4, MAGIX, ADAMTSL4, TERT, DAGLB, KRT8, SORBS2, ALDH3A2, ACOX3, MKX, QTGAL, PSTPIP1, CUX1, URB1, ARX, EBF2, LMX1B, LPIN1, PKNOX2, CYBA, TACC1, ABCC1, ZNRF1, SIX2, MYO1B, FLNA, USP40, PAPLN, CANT1, KDM6A, NFATC2, COXFA4L2, ICAM4, MT1G, IGF2BP3, NBPF8, TBC1D16, KLF8, PMEPA1, UBE2G2, CACNA1D, HOXC9, MT1H, GMDS, DNAH8, ARHGAP40, STK10, B3GNT7, SLC35F3, PTGER4, CDC14A, KRTAP10-12, PALM, TTYH2, NOL4L, HECTD4, LTBP4, RPS6KA1, NSMCE1, PCDH19, CYP26C1, COG7, ERICH1, ARHGAP22, PDZD4, FLI1, TNFRSF4, TMSB4X, TXNRD2, LAMA5, PTPN4, TEAD3, RIPK4, EGFLAM, CRACR2B, GFER, SH3BP2, METTL21A, ADRA1D, NBEA, LRRN4, GOLGA3, IRX4, BACH2, TRABD2B, KLK1, ICAM5, GPX7, TUBA3D, PPP2R1B, MGAT3, AKAP19, SYBU, EPS15L1, HOXB4, SLC13A3, RTN4RL2, RCOR1, PLEKHH3, IQSEC1, CLDN4, PTPRCAP, DGKI, MAML3, SIX6, SHANK2, LRP5, IL4R, LYRM4, RAC3, CIBAR1, MLXIPL, VPS13B, THPO, VAV2, ARNT2, TBX4, SOX7, COLEC12, STAT3, HRH2, XAB2, ZBTB20, HOXB2, TOGARAM2, FUT2, CHRD, ZFP64, POM121, SKI, PLAU, TXNRD1, MFHAS1, MYO16, SIM2, CDH4, ELFN1, LONP1, SOX11, PITX1, NT5DC2, HNF4G, PTPRN2, TBX3, CAV2, HAPLN3, ASTN2, FOXA2, KY, IRX1, ZNF485, SMARCA4, KLF4, GLIS1, PXDN, DST, KIF5C, CAND2, MSI2, HCN2, NFATC4, CHN2, MARK2, RAPGEF5, NOTCH1, CXXC5, NOTCH3, CREB3L2, GPX4, ROR2, TCERG1L, MSX2, EVX2, TNFSF4, CSF3R, TMEM106A, SYT7, SPATS1, SLCO3A1, SCUBE1, TBXT, NDRG3, SH3TC1, RPS6KA3, FSCN2, IER3, FAM110B, CHST11, LDAH, TNRC6C, MACROD1, SLC6A3, NRP2, METRNL, COL9A3, SASH1, SERPINB1, TBX15, LTK, GHRHR, RGS12, EVPL, UNC5B, COL18A1, EPHA2, SCAND3, MITF, HOXD11, MEGF11, TRIP6, TK1, FEV, SYT6, TLE6, LDLRAD2, KLHL30, NEK6, SCD5, FAM110C

Column: mmc3.xlsx-Table_S5-Unnamed_5
Caption: Multimedia component 3
Genes (561): C10orf71, NEDD4L, SCIN, MRC2, PARG, DRC9, COMT, DGKI, ZNF160, CREB3L3, NAPA, HDAC4, CCDC88B, MOB2, VSTM4, SIRPB2, RPL35, SEC61G, CFC1B, LMTK1, CCNYL1, SH3PXD2A, NACC2, TBC1D31, DCBLD1, LRP2, SYMPK, PEPD, SBNO2, SON, TNPO3, IL40, XKR4, EYA2, LMX1A, KCNQ1, RPL8, KAZN, SAR1A, RPUSD3, CFAP46, MAML3, UROC1, RNF144B, BFSP2, NHSL3, MTSS1, CSMD2, SLC6A15, SYNE3, MARCO, SETX, NT5DC3, PTER, RPS4Y2, PGF, DLG5, TBC1D7, GRIK4, DNAH9, SMYD3, YTHDF1, EBF3, COX14, HAUS8, ZNF664-RFLNA, DAAM2, NAMPT, BLID, CNBD1, ZNF517, CELF1, ZNF735, TSHZ3, HYI, LDLR, NALF1, EXOC7, ZEB1, TASOR, MROH7, ARSB, ANPEP, FGF17, VPS13D, TAB1, FCER1A, SCHIP1, P2RX7, H6PD, CFAP70, PDSS2, ABHD17C, ZNF124, CD300LB, MAPK8IP3, ASB1, CLEC16A, HS1BP3, SMAD3, ADAMTS18, NPIPB5, CSMD1, PLA2G4C, ATP6V1B1, SOX3, BBS9, ATP6V0A4, FCHO1, PTPRJ, ASPG, CRB2, PHF12, VGLL4, PI4KA, PRMT3, MRPL20, MACF1, ZNF850, FAM149B1, SPOP, TMEM163, MUC5B, SULF2, OR8J1, TIMM23, SPDEF, TRIP11, FGF22, PRDM16, RAD51B, LDB2, TNS3, SEMA6A, PDE1C, PNMA3, ATP13A4, PARN, B4GALNT2, ATXN10, SCNN1A, PWP2, ITGAM, FNDC3B, PPP2R2C, TNIP3, TRERF1, MIMS1, BIN3, PRKAG2, CYB5R4, FAM163A, MBTPS1, WWC3, ZPBP, ANXA10, PRPSAP2, SPTBN5, NLRP6, CPA2, CDH4, ZNF560, PVALB, CLCNKA, DYNC1I1, WSCD2, ZNF816, NIN, SHISA9, GOLM1, SGCZ, FNIP2, RYR2, ZNF273, GDF7, MEGF6, DHX9, FMN2, IFT43, MICOS10-NBL1, IL1RAP, PHACTR1, KRT20, ARPC4-TTLL3, RPS6KA5, USP24, SLC9A1, FXN, HNRNPC, PRKN, SEC14L5, ZNF684, MDGA2, BRDT, RAB39A, KCNQ3, CHST11, PPP1R26, PSG3, HSPB7, SF3A3, AMER3, OGT, DOT1L, EPS15L1, ST18, RBM24, SFXN2, PI15, ZNF532, PRSS23, KDM4B, COL19A1, AVL9, HMCN1, CLVS2, OTUD7A, TMCO1, LASP1, PLA2G6, SLC12A7, ERBB2, IL18R1, TIPRL, RAB11FIP4, FARP1, GLIS1, MEOX2, BAIAP2L1, PTGDS, PROX1, ZNF423, ARHGEF7, CD9, TRIO, AKR1C3, CSGALNACT2, MICAL2, ZNF816-ZNF321P, CYP17A1, MTAP, TIAM2, IREB2, ATXN2, SNX13, CRTC1, CDHR1, ISOC1, C6orf89, ZNF717, TMC8, ADAMTS8, AK9, NECTIN1, TMIGD2, GUSB, CAMTA1, DRC8, SAMD3, AGRN, ST8SIA1, PTPN21, TMCO4, EXT2, GLI3, MCPH1, PDE2A, ALKAL1, NDST4, PXDNL, CBFA2T3, FGD6, GADD45GIP1, SORCS2, SLC1A2, PDE9A, IPO9, FOXD4L6, RUFY1, KCNIP4, CREM, ATE1, ABCA13, PSG1, FBXO15, LRIG1, CNDP1, ITGAV, PSD, ECE1, EIF4H, FYN, MYO18B, GDF15, CNTN4, TBC1D22A, ARFGEF2, USP48, GMDS, NRG3, KIF26B, FAM117A, TRIM67, TEX11, BTBD2, PRPF3, COL14A1, EIPR1, NSUN2, MAST4, SERGEF, CLTC, TJAP1, PACRG, ALOX5, EPCAM, MAPKAP1, SIL1, NCOR2, PDE8A, GPA33, SEPTIN9, MAGEC3, PADI6, GATA5, DYNLT2B, ELMO2, RBFOX1, KCNH3, ENTREP2, FGF12, TBKBP1, ILRUN, TP63, OPCML, SNX8, ADAMTSL1, SUGCT, PDGFA, PLP2, PAPSS1, DNAJC5, RGPD4, PROM2, CGNL1, TNRC6A, FRRS1L, ATP10B, FDXR, DYNC2H1, LAMC3, ROBO2, KIAA1755, ATG3, NADSYN1, GALNT7, FZD1, PCDH15, CD93, CD81, MCC, IRX4, HSD17B10, PPP4R2, TMC1, BBOX1, CADPS2, WDR72, PASD1, RUNX3, HRH3, GALNT18, CEP89, EIF2AK3, CNIH3, WWOX, LSAMP, CSRP1, FANK1, GOPC, MICALL2, VPS16, SIPA1L3, ZNF534, SNF8, FEM1A, LRP2BP, RAPGEF1, JDP2, MARCHF6, ACVR1, LDLRAD3, PPP2R2A, ONECUT3, TP53TG3, ARHGAP23, TENT5D, SPANXC, ADAM10, HTR7, MYCT1, FOXN3, NRG1, IQCJ-SCHIP1, GPLD1, RBMS2, CMIP, DLGAP1, SNTG1, SLC67A1, ZFPM2, SLC15A1, SYN3, IL1RAPL1, SLC37A1, RPL14, CHST8, HBZ, FNBP1, SYNE2, RNF180, DPP6, CASP8, ANXA4, RUNX1, IL33R, ZNF322, FRMD4A, DIO1, PILRB, HYDIN, GPSM1, ADGRL4, PLXNC1, CACNA1B, ZSCAN1, PLEKHG5, RBFOX3, DPP10, TMEM116, PTPN9, GNG7, RHOBTB1, NTM, SAMM50, QSOX2, ARHGAP10, SOX5, DGKD, TPD52L2, NUP98, TRAPPC12, MUC16, ABCC1, NKD2, ARHGAP26, STK31, IGF2R, DCHS2, DLG2, COL5A1, FLII, IL12RB1, LMX1B, ARSG, DCANP1, BORCS5, STARD13, MYCBP2, FNDC1, SLC43A2, NGEF, ADAM19, DTNB, TTC17, IL1RAPL2, CLRN3, NUDCD3, PCDH11Y, NBL1, GRAMD2B, DST, CLVS1, ATP2B2, BAIAP2, SLC45A3, IER3IP1, SDK1, ELK4, GOLPH3, MLLT1, THAP12, LAMB1, DSCAM, DMD, CERK, KCNK9, MTMR12, STIM1, KCNIP1, MYO3A, CTNNA2, KIF13A, FBXO10, KCNH5, MYO1H, USP3, UMODL1, ARHGEF40, SZT2, BCL2L13, TNS1, LTBR, GALNT13, ECD, DIXDC1, ATXN7L3, TAC1, CACNA2D3, SUB1, MELK, PORCN, CLSTN2, GSR, MBD2, WDR37, SPANXA2, NKAIN3, LRRTM1, AGAP1, WASHC5, NTN1, LOXHD1, ADD1, BCO1, SEZ6L, HELZ2, DMRTC1, FAM32A, FOXK2, DYNC1LI2, CCDC88C, PDE12, GART, TMOD3, PRKCB, FBRSL1, SAFB, TMEM41A, DAB2IP, PSMA1, CELF5, CNTLN, ZBTB48, GFRA1, SYNGR1, PTPRD, S100Z, KCNK10, LDLRAD4, VPS13B

Column: mmc3.xlsx-Table_S6-Unnamed_5
Caption: Multimedia component 3
Genes (210): CAV2, MICAL2, BICD2, EGFLAM, S100Z, EDIL3, ZSCAN29, ITGA8, KIF6, RGS7, DLGAP2, NFIX, JARID2, CHAT, TP53TG3, ENG, SERPINE2, RUFY1, ST8SIA1, AFG3L2, SDK1, SLC36A1, DIXDC1, SLC45A3, SUGCT, TECTA, COMT, TMEM229B, ZFHX3, PTPRD, EDA, CLVS2, GPR55, SULF2, LAMC3, USP12, AKR1C3, ZNF423, FSTL5, TMEM116, NKAIN1, TMEM120B, VANGL2, GAMT, FGF17, LMX1A, PSTPIP2, GTF2IRD1, PAPSS1, ARHGEF7, BTBD9, CCDC6, HEXD, NAMPT, AGRN, COX14, ANXA4, FBXO15, FHIT, ADAMTS2, NCOR2, SPMIP7, NOS1, FAM107B, KCNK9, SIPA1L3, HSPG2, DNAI2, CDK5RAP2, EEF1G, ZNF322, ITGBL1, FAM78A, SPANXA2, ZNF318, CASZ1, TNS1, NALCN, INPP4B, SPANXC, TSHZ3, PIEZO2, INTS4, SV2C, CAV1, AXIN2, PAK4, WWOX, IER3IP1, CNBD1, RUNX1, C20orf203, SEZ6L, KCTD7, TBC1D19, ZNF395, COL19A1, GIGYF2, MYCT1, ADAM22, PLEKHD1, ZNF664-RFLNA, CLSTN2, STAG2, NTM, RAPGEF1, FXN, LAMA5, ASPG, MLLT1, SIRPB2, ADAM19, PXDNL, KCNIP1, CCSAP, NOP14, PPP1CB, MAST3, CTBP2, LDLRAD4, DCPH1, SNF8, ABCC1, HSF5, RHOU, MDGA2, SLC2A12, FMN2, PASD1, COX7B2, SMC2, CDH4, FZD1, ZMIZ1, FOXD4L6, DPP6, LRRC4C, CACNG3, MGLL, GRIK4, RBFOX1, GREB1, ZNF560, VRK2, EGFR, CXCR5, PLEC, PCDH15, NKAIN3, CLVS1, PRDM16, EHMT1, TBC1D14, DMRTC1, ATG3, EDEM2, RIMBP2, SNX11, PTER, SAMD11, KCNQ1, LRIG1, TCF7L1, PABPC1L2B, EEF2K, PACSIN1, DCHS1, CAPN1, ZNF160, CCDC61, SMOC1, RMND1, DOT1L, DNASE1L3, FAM163A, PACSIN2, ANKS1B, NKD1, SHISA9, KDM4B, KIAA1755, CRTC1, FBLN1, TRERF1, RPRD2, FGF12, TUBGCP4, KIF13A, SYNGR1, PNMA3, GABRG3, PADI6, RAB11FIP4, PROM2, DAZAP1, DYNC1LI2, EYA2, TAB1, TNFRSF1B, JDP2, MROH8, WDR37, ELK4, GRIN2A, MYOM3, PXDN, LARGE1, SYNDIG1, DLGAP1, HOMEZ
